Paper: PMC8672635
Source: Rummagene, which extracts columns of genes from supplementary tables. Genes are given as human symbols even where the study used another organism, and not in the table's order.

Column: 12877_2021_2666_MOESM2_ESM.docx-0-Variables
Caption: in the expression between HPF and LPF, except for BDNF and BRCA1 (Additional File **2**)  Additional file 2: Figure c. Violin plot of Relative Quantification (RQ) of selected gene expression related to ageing, performance and associated metabolism. Except for BDNF (p = 0.0303) and BRCA1 (p = 0.0214), no difference was observed between HPF and LPF. Figure d: Correlation matrix and respective Spearman’s r for VO2peak of HPF vs gene expression. Table d. Relative Quantification (RQ) of selected gene expression related to ageing, performance and associated metabolism. Except for BDNF (p = 0.0303) and BRCA1 (p = 0.0214), no difference was observed between HPF and LPF. * p ≤ 0.05 indicate inter-group differences. Table e. Mean MyHC composition as well as MyHC composition for HPF and LPF with regard to MyHC I, MyHC IIa and MyHC IId/x fiber type
Genes (10): BDNF, BRCA1, G6PD, IL15, NR4A1, NR4A2, SCO2, SOD2, TP53, UCP3
